Paper: PMC4837564
Gene lists read by software from the paper's tables and supplementary files (Rummagene). Names were converted to human gene symbols, whatever the organism studied; row order is not kept.

Column: 13024_2016_Article_97.nxml--Gene
Caption: the LRRK2 gene in PD cases compared to controls (p = 0.01, OR = 1.8**6**)  Gene-based analyses for Mendelian and GWAS PD genesGBALRRK2DJ-1PARKINPINK1MAPT
Genes (5): GBA1 PARK7 LRRK2 MAPT PINK1
